Paper: PMC10611499
Source: Rummagene, which extracts columns of genes from supplementary tables. Genes are given as human symbols even where the study used another organism, and not in the table's order.

Column: fimmu-14-1280668.nxml--Gene_symbol_and_name
Genes (20): ST8SIA2, GRIK1, USH2A, MOXD1, DGKB, DPEP2, SLIT1, SSTR3, HEPACAM2, GALNTL6, PRODH2, LDHD, CALB1, CAPS, KCNIP1, TRPM5, SCG2, CLVS2, FEV, TH
